Gene lists read by software from the paper's tables and supplementary files (Rummagene). Names were converted to human gene symbols, whatever the organism studied; row order is not kept.

Genes (11): CLEC3B C2 FCGR3B PGLYRP2 FGA FN1 C8A SAA4 SAA1 FGB FGG
Column: ijms-26-08007.nxml-Table_7-Protein_Name

Genes (26): APOE C8A C3 FN1 CPN2 C1QB FGB SAA1 SAA4 CFH CLEC3B SERPINC1 PLG CFI HPX CFB CA1 PGLYRP2 C9 KNG1 FGA VTN C2 FGG HP F5
Column: ijms-26-08007.nxml-Table_8-Protein_Name

Paper: PMC12387044
